Gene lists read by software from the paper's tables and supplementary files (Rummagene). Names were converted to human gene symbols, whatever the organism studied; row order is not kept.

Genes (94): ACTB ACTG1 AKT1 AKT2 AKT3 ATF4 AXL BCL2 BCL2A1 BCL2L1 BIRC2 BIRC3 BIRC5 BRCA1 C8orf44-SGK3 CCNB1 CCNB2 CCNB3 CCND1 CCND2 CCND3 CCNE1 CCNE2 CDK1 CDK2 CDK4 CDK6 CFLAR DDIT3 DFFB EIF4E EIF4E1B EIF4E2 ELK4 FOS GADD45A GADD45B GADD45G GFAP IGF1 IL6R JUN JUND LEF1 LMNA LMNB1 LMNB2 MAPK1 MAPK10 MAPK3 MAPK9 MAX MCL1 MEF2C MMP7 MTOR MYB MYC NFKB1 NFKB2 PARP1 PARP2 PARP3 PARP4 PIM1 PPARD PRKCA PRKCB PRKCG PTPN13 RAF1 RELA RELB SGK1 SGK2 SGK3 SPTA1 SPTAN1 STAT3 TCF7 TCF7L1 TCF7L2 TRAF1 TRAF2 TUBA1A TUBA1B TUBA1C TUBA3C TUBA3D TUBA3E TUBA4A TUBA8 TUBAL3 XIAP
Column: 12859_2020_3732_MOESM1_ESM.xlsx-Cell_fate_gene-Proliferation
Caption: Additional file 1

Genes (27): AIFM1 APAF1 BAD BAK1 BAX BBC3 BCL2L11 CASP3 CASP9 CDKN1A CDKN1B CDKN2B ENDOG FAS FASLG GSK3B HRK PIDD1 PMAIP1 RBL2 SMAD4 TNFRSF10A TNFRSF10B TNFRSF10C TNFRSF10D TP53 TP53AIP1
Column: 12859_2020_3732_MOESM1_ESM.xlsx-Cell_fate_gene-Apoptosis_gene
Caption: Additional file 1

Paper: PMC7487489
